Paper: PMC11098933
Gene lists read by software from the paper's tables and supplementary files (Rummagene). Names were converted to human gene symbols, whatever the organism studied; row order is not kept.

Column: 10822_2024_Article_562.nxml-Table_1-Target
Genes (25): ITGAL JAK1 CCR5 PLK1 BRAF PARP2 MEN1 ALDH1A3 NOS1 TLR7 EP300 MCL1 ESR1 KIT PIM1 KEAP1 IGF1R CXCR4 XIAP MDM2 CD274 KRAS HDAC6 JAK2 TIGIT
